Source: Rummagene, which extracts columns of genes from supplementary tables. Genes are given as human symbols even where the study used another organism, and not in the table's order.

Genes (5): CTAGE15, NAP1L3, OR1S2, PPARGC1B, TBC1D8B
Column: fped-05-00156.nxml--Gene
Caption: Genetic workup via chromosomal microarray revealed a 1–3 kb Xq13.1 duplication covering exons **2**  Results of exome sequencingCTAGE15PTBC1D8BNAP1L3PPARGC1BOR1S2a

Paper: PMC5513981
